Paper: PMC4142030
Gene lists read by software from the paper's tables and supplementary files (Rummagene). Names were converted to human gene symbols, whatever the organism studied; row order is not kept.

Column: rstb20130509supp3.xlsx-miR-326_miR330-Total_Conserved_targets
Caption: Supplemental Table 2: Summary table of predicted miRNA targets
Genes (288): AAK1 ABCC1 ABHD2 ABI2 ACRBP ADAM19 ADGRL1 ADM2 AHCYL2 AMOTL1 ANAPC16 ANK1 ANKFY1 ANKRD52 AOPEP ARHGAP36 ARHGEF37 ARID3B ARSJ ASTN1 ATP2B2 ATP8B2 AUP1 BCL2L1 BCL2L2 BCLAF1 BDKRB2 BHLHE40 BIN2 BSDC1 BTBD3 BTRC C16orf54 C3orf70 CACNA1E CACNB1 CBFA2T3 CC2D1B CD247 CD300LG CD34 CDH22 CDH3 CDH8 CEBPA CELF2 CELSR3 CEP85 CFAP157 CHRM1 CIC CLCN4 CNBP COPS2 COPS7A CORO2B CPLX2 CRHR1 CSNK2A1 CTNNBIP1 DCTN5 DDI2 DERL3 DESI1 DLG3 DLGAP2 DOLPP1 DRC2 DRD2 DTNB DYRK2 EBF1 EFNA3 EHMT2 EIF4B ELFN2 ELK1 ELOF1 EML2 ENTPD1 EPB41L1 EPHB3 ERG28 ESRRA ETV6 F2R FAIM2 FAM216B FAM53C FBRS FBXL20 FBXO41 FGD3 FGF11 FGF9 FHL3 FNDC3A FRAS1 FZD4 FZD5 GABBR2 GADL1 GAL3ST3 GDAP2 GDF11 GDNF GFAP GGT7 GIGYF1 GIPC3 GLOD5 GPD1 GPI GPR153 GPRC5B GRIN1 GRIPAP1 H6PD HAVCR2 HEYL HMGN2 HNRNPA1 HNRNPA2B1 HTR7 HYCC2 ID1 IGF2BP1 INAVA INCENP ITGA5 ITPK1 ITSN1 JAKMIP3 KAT6A KCNIP2 KCNK10 KCNK3 KCTD7 KHK KIAA0513 KIF17 KLF12 KLF3 KLHL14 KSR2 LARP1 LMNB2 LMX1B LPIN2 LPP LRRC20 MAPK1 MARK2 METAP1 MIEF1 MRPS6 MYO15A MYO1C NALF2 NAV1 NCOR1 NDST1 NECTIN4 NGFR NKAIN1 NLK NONO NPAS3 NR5A1 NRAS NRGN NTN1 NUMA1 NXF1 OGT OTP OXSR1 PABPC1L2A PABPC1L2B PADI1 PALM PARVA PAX8 PCNX1 PDE1B PDIA3 PDK2 PHF21A PHKA1 PIP4K2C PKIA PLEC POLR2F POLR2J3 PPARGC1B PPP1R3F PPP2R5B PPP4R1 PPT2 PRICKLE2 PRSS23 PSKH1 PTBP1 PTPN14 PURB RALGPS2 RAP2A RARG RASL10B RASSF1 RBFOX2 RCOR1 RFLNB RIMS4 RPS6KA3 RUNX3 SAMD4B SARM1 SCNM1 SDC3 SDK2 SEMA3G SEZ6 SH2B3 SHISA6 SHISA9 SLC27A4 SLC30A4 SLC38A2 SLC39A8 SLC7A14 SLC8A2 SLCO3A1 SNCB SNX30 SOS1 SOX12 SPATS2L SPRY2 SPRY3 SPTBN1 SRGAP3 SRPRA SSH2 ST3GAL3 STAT6 STMN4 SUCNR1 SYNGAP1 SYS1 SYT2 TANC2 TCERG1L TCF4 TCHP TFCP2L1 TGIF2 TGM2 TLE3 TLN1 TMEM127 TNFRSF19 TNK2 TOMM34 TOMM40L TOR1AIP1 TPM3 TRIQK TSPAN14 U2SURP UBALD1 UBE2G1 UBE2O UBE2R2 UBXN10 UNC13A UVRAG VPS39 VTI1A WHRN YBX2 ZDHHC22 ZMIZ1 ZNF398 ZNF609 ZNF747 ZSCAN22 ZSWIM5

Column: rstb20130509supp3.xlsx-miR-485-Total_Conserved_targets
Caption: Supplemental Table 2: Summary table of predicted miRNA targets
Genes (243): ABHD2 ABR ACTG1 ACTR1A ADAMTSL3 ADCYAP1R1 ADIPOR2 AIFM2 AKAP12 AMER1 ANKRD52 ARHGAP32 ARHGEF15 ARK2C ARL2BP ARRB2 ARSA ATF7 ATG101 ATG9B ATOH8 ATRNL1 ATXN7L3 ATXN7L3B BAIAP2 BAZ2A BNC2 C17orf75 CADM2 CAMK2N2 CARHSP1 CCBE1 CCDC9B CDK18 CDKN1A CELSR2 CEP85 CHD9 CHPF CHST4 CLCN5 CLIC5 CMTM4 CNOT12 CNTD1 CNTF CNTFR COPS7B CRB1 CREB1 CROT CRY2 CTDNEP1 CUL3 DAG1 DCHS1 DHX33 DIPK2B DLK2 DMTN DNAJC5G DPCD DPYSL3 DVL3 EFCC1 EFHC1 EFNB3 ELMO1 EPS8L1 ETNK1 EXD2 FAF2 FAM124A FAM181B FAM193B FAM53C FKBP4 FRMPD4 GABRB3 GBA2 GDF11 GLMP GLS GNS GPR3 GRIN1 GTPBP1 HEPHL1 HIC2 HPCAL4 HTRA2 IGF2BP2 INO80 INPP5A ITGAL ITPKC ITPRIP JUND KCNH3 KCNJ11 KDSR KIAA1549 KIAA1549L KLF6 KLHDC10 LAMTOR1 LPP LRP4 LRRC55 LRRC7 MAF MAN1A1 MBD6 MCL1 MDGA1 MED19 MEF2D METTL8 MFNG MID2 MIER2 MLLT3 MMP14 MPZ MSI2 MXD4 NAA60 NBEA NCKAP5L NELFE NIBAN1 NKAIN4 NOVA1 NPAS3 NSUN5 NUCB1 NYNRIN OGT ONECUT2 OSBP OTUD5 OXSR1 PAK1 PAK4 PALM2AKAP2 PANK3 PARP16 PAX3 PCNX1 PCNX3 PDK3 PFN2 PHAF1 PHF21A PIF1 PLCD3 PLEC PLEKHM3 PLPPR2 PLXNA2 POU6F1 PPARGC1A PPFIA4 PPM1B PPP1R9B PPP3R1 PSMB11 PTEN RAB11FIP4 RAB8B RAPGEFL1 RARA RBM4 RBPMS RGS14 RGS6 RHO RIC1 RORA RPGRIP1L SCRT1 SCUBE3 SECISBP2 SEMA4G SENP1 SERTAD3 SGSM2 SHISA9 SHISAL1 SLC23A2 SLC24A4 SLC25A25 SLC38A12 SLC39A9 SMG1 SOX12 SOX5 SPMIP4 SPRED2 SRGAP2 SSH2 ST8SIA2 STK10 STRN4 STX5 SV2A SYNGR1 SYT11 SYT2 TAGLN TAOK1 TENT5B TEX261 THRA THTPA TIMM13 TMEM151A TMEM248 TNKS TNPO2 TNRC6B TPD52L2 TRIM3 TRIM62 TRIM66 TRPS1 TTBK1 TTC28 TTYH2 UBE2I USP47 VPS26A WDTC1 YTHDC1 YWHAG ZBTB39 ZBTB41 ZDHHC5 ZFHX4 ZNF202 ZNF512B ZNF740 ZSWIM6

Column: rstb20130509supp3.xlsx-miR-666-Total_Conserved_targets
Caption: Supplemental Table 2: Summary table of predicted miRNA targets
Genes (287): ABI1 ACBD4 ADAMTS5 ADAT1 ADGRB3 AKAP6 AKIRIN2 ALKBH5 ANKH AQP4 ARAP1 ARHGEF39 ARID1A ARID2 ARMC8 ASPNAT ATG13 ATG9A BAHD1 BBS5 BMP7 BORCS7 C1orf21 CACNA1D CALM1 CAMK2G CAPRIN1 CASC3 CBFA2T2 CCND2 CCNJ CCSER2 CD164L2 CDK6 CDV3 CELF1 CELF2 CEMIP CHRDL1 CMC4 CNOT12 CNOT4 CNOT6L COL16A1 CPD CREB5 CREBRF CSDE1 CSNK1G1 CSRNP3 CUX1 CYFIP2 CYTH1 DAGLA DDI2 DDX5 DIAPH1 DICER1 DIO1 DLST DLX4 DMRTB1 DNER DRD2 E2F1 EFR3B EIF4B EIF4G3 ELMO2 EMX1 ENC1 EPHA8 ERN1 ETV5 EVI5L EYA3 F13A1 FAIM2 FAM131B FAM133B FAM13A FBXL18 FEM1C FHIP2B FOXN3 FZD4 G0S2 G3BP2 GATA6 GID4 GIT1 GK GNG12 GPATCH8 GPBP1 GPR107 GPX3 GRIK3 HCN3 HIF1AN HIPK3 HMGA1 HMOX1 HTR2C IL1R1 IL6R IMPDH1 INO80D INPP5A IRF6 IRGQ KALRN KBTBD12 KCND1 KCNE5 KCNK3 KCTD2 KHDRBS1 KIAA0232 KIAA1549L KMT2C KPNA4 KRT1 KRT80 LIMK1 LPP LRFN1 LRFN4 LRTM2 LUZP1 MACROD2 MAF1 MAP1A MAP1B MAP3K3 MAPRE3 MARK4 MCC MEX3B MGRN1 MIPOL1 MKNK1 MLEC MSI1 MTDH MYT1L NAPA NCDN NCKIPSD NCOA1 NCS1 NEURL1B NFASC NFIB NHSL3 NKAIN1 NOMO1 NONO NOVA1 NPTX1 NR3C1 NRG2 NSD1 NUCKS1 NUFIP2 OGFOD2 PACSIN1 PAIP2 PAX5 PCYT1B PDAP1 PDCD11 PDE7A PDS5A PEG10 PHF21A PHF5A PHLPP2 PIP4K2B PLSCR3 PODN POLR2J3 POU2F1 PPP1CA PPP1R10 PPP4R1 PRELP PRKAB1 PTPN2 PURB QTMAN RAB11FIP4 RAB22A RAB8B RAD9A RAP1B RAP1GDS1 RAP2C RASSF8 RAVER2 RBFOX3 RBM25 RC3H1 RELT RERE RFX7 RHBDD2 RIF1 RIN3 RLIM RND2 RNF187 RNF208 RUNX1T1 SATB1 SATB2 SEZ6L SFMBT1 SFRP4 SGMS2 SGPL1 SGSM2 SHROOM4 SKI SLC12A6 SLC4A4 SLFNL1 SLTM SMAD2 SMC1A SMCHD1 SMG7 SND1 SNX27 SOCS7 SORL1 SOX10 SPTBN1 STX5 STYX SYNDIG1L TACO1 TCF4 THSD7A TJP1 TMEM63C TMOD1 TNFRSF12A TOM1 TPD52L3 TPPP2 TRIQK TSC1 TSHZ1 TSTD2 TTL TULP4 UBE2D4 UBTF UGGT1 UNC80 USP33 USP46 VANGL1 VEZT WDR33 WDTC1 WNK1 WNK3 XDH XPO1 YIPF3 YOD1 YTHDF2 YWHAQ ZBTB18 ZC3H12C ZC3H7B ZC3HAV1L ZCCHC17 ZFAND5 ZFAND6 ZFHX4 ZNF346 ZNF462 ZNF710 ZNF831

Column: rstb20130509supp3.xlsx-mIR-761-Total_Conserved_targets
Caption: Supplemental Table 2: Summary table of predicted miRNA targets
Genes (506): AAK1 AAR2 ABHD2 ABLIM3 ACLY ADAMTSL2 ADD2 ADORA2A AGAP2 AGO1 AK2 AKAP13 AMER1 ANKRD40 ANKRD52 ANKRD6 APH1A APLN APOBEC2 ARCN1 ARHGAP10 ARHGAP26 ARHGAP31 ARHGEF12 ARHGEF9 ARIH2 ARK2C ARL2 ARL8A ARMH3 ARPC5L ASB11 ATP11C ATP2A2 ATP2B4 ATP8B2 ATPAF1 ATRX ATXN1L B4GALT5 BACE1 BAZ2A BCAM BCKDK BCL11A BCL11B BCL2L11 BCL2L2 BCL9L BICDL1 BMP2 BNC2 BPIFA2 BRPF3 BTAF1 CACNA1I CACNB1 CACNG8 CADM1 CALN1 CALU CAMK2D CAMKV CAMTA1 CARNS1 CASZ1 CBL CBX5 CBX6 CCDC85C CD247 CD47 CDC42SE1 CDCA7L CDH11 CDIPT CDK6 CDS2 CELF1 CEP68 CH25H CHD3 CHMP4A CHPF CHRD CHST3 CIPC CLASP1 CLDN2 CLDN4 CLDN6 CLEC2L CMTM4 CNNM1 CNOT2 COL12A1 COMMD9 COMT CPA4 CPD CPEB1 CPEB4 CPSF4 CREB1 CREBL2 CREBZF CRKL CRY2 CSF1 CTBP1 CTSB DAGLA DBNDD2 DCAF5 DCLK1 DEK DESI1 DGKZ DIAPH1 DIO3 DISP3 DLGAP2 DLL1 DMWD DMXL2 DOCK9 DOK4 DOLPP1 DUSP15 DUSP7 EFCC1 EFHD1 ELAPOR2 EPHB2 ERBB4 ERLIN2 ERRFI1 ESAM ESRRA ESRRG EVI5L EXOC3L2 EXOC5 EZH1 FAM133B FAM135B FAM53C FBLN5 FEZF1 FGF14 FGFR1 FIBCD1 FIGN FNDC5 FOXO4 FOXP2 FZD2 GALNT18 GALNT7 GANC GATAD2B GATC GCC2 GDNF GFRA1 GMNC GNA13 GNAI2 GOSR2 GPD1 GPN1 GPR161 GPR85 GRAMD2B GRIN1 GRK2 GSK3B HAPSTR1 HDGF HIF1AN HMG20A HMGA1 HMGN3 HNRNPA3 HNRNPU HNRNPUL2 HPSE2 HS2ST1 HSD17B8 HTRA2 IGDCC3 IGSF9B IHH IKBKB IL15 INCENP INKA2 IPO9 ISY1 ITGB8 ITPK1 JADE2 JAKMIP2 KANSL3 KATNIP KBTBD12 KCNC2 KCNJ14 KCNK3 KIAA1549L KIAA2013 KIF17 KIF21B KIF7 KIFC3 KLC2 KMT5A KPNA1 KPNA3 KPNA4 KRTAP2-1 KRTAP2-2 KRTAP4-4 LARP1 LCOR LDOC1 LHX1 LHX6 LIN7C LIPG LMOD1 LRATD1 LRATD2 LRP1B LRP8 LRRC1 LRRC38 LSM12 LTBP2 LTF LUZP1 LY6E LYSMD3 MAPK1IP1L MAPK4 MAPRE1 MARCHF6 MARK2 MAST4 MB21D2 MCF2L MECOM MED19 MEF2C MINK1 MIPOL1 MITF MLLT10 MOBP MTHFR MUC20 MYADM MYCBP MYO18A MYPN NAA15 NAA50 NAGS NBL1 NCAPD2 NCKAP5L NCKIPSD NCMAP NDOR1 NDRG3 NECAB3 NECTIN2 NEO1 NFATC3 NHERF2 NHSL3 NKIRAS2 NLGN1 NMT1 NOMO1 NOMO3 NPTXR NRARP NRIP1 NRP2 NSD1 NTN1 NUAK1 NUFIP2 NXPH3 OVOL1 PAFAH1B2 PANK1 PAPPA PARD6G PARP16 PAX7 PCBP4 PCDH1 PCGF3 PCLO PCYT1B PDRG1 PELI3 PEX6 PFKFB4 PGF PHC2 PHETA2 PHF6 PHLPP2 PIANP PICK1 PIK3AP1 PIM1 PLA2G3 PLAGL2 PLD2 PLEKHJ1 PLPP3 PNPLA6 POLR2F POU2F1 POU4F2 PPARGC1A PPIP5K1 PPM1A PPME1 PPP1R12A PPP6C PPTC7 PRKAR1A PROSER1 PRR14L PSD4 PSIP1 PSMF1 PTER PTGS2 PTPN23 PTPRD PURB QKI RAB14 RAB15 RAB35 RAB43 RAB4B RAB5B RAB8B RABEP1 RALGAPB RAPGEFL1 RAPH1 RASGEF1C RASGRF1 RASSF5 RAVER1 RC3H1 RCC1L RCSD1 REPIN1 RETREG2 RFTN1 RFX7 RGMA RIMS3 RIMS4 RND2 RNF44 RNF8 RTF1 RTN2 RUBCN RUNX1T1 SALL1 SAMD4A SARM1 SCARB1 SCN1A SCN2A SCN3A SCN5A SCRT2 SDAD1 SEC24C SEMA3G SEMA5A SGCD SH3PXD2B SHISA6 SLAIN2 SLC12A4 SLC16A3 SLC25A25 SLC25A4 SLC2A1 SLC30A8 SLC35E2B SLC36A1 SLC43A2 SLC4A4 SLC6A12 SLC8A1 SLIT1 SMARCC1 SMIM12 SMYD5 SNX11 SOCS7 SORCS1 SORL1 SOX8 SPATS2L SPCS2 SPECC1L SPRED1 SPTBN2 SRD5A2 SRGAP3 SRSF1 STAG2 STEAP3 STIM2 STRN STX6 SULF1 SYNPO2L SYS1 TAF15 TANC2 TAOK1 TBC1D10B TBC1D22B TBC1D24 TBL1XR1 TET3 TFAP2C TFDP2 TGIF2 TGOLN2 THAP3 TIMP2 TLE3 TLE4 TMEM100 TMEM150A TMEM248 TMEM33 TMEM53 TMEM97 TNFAIP8 TNPO1 TOMM22 TRA2B TRAF3 TRIM2 TRIM44 TRIP10 TRPS1 TTL TWF1 TXLNG TXNRD3 UBE2O UBE2Q1 UBE2R2 UBE4A UBN2 UCP2 UGGT1 UGGT2 UHMK1 UNC5C USB1 USP20 VASN VAV2 VSTM4 VTI1A WDR33 WDTC1 WFIKKN1 XYLT1 XYLT2 YAF2 YWHAZ ZBTB20 ZBTB39 ZBTB41 ZBTB44 ZBTB8B ZDHHC15 ZFAND3 ZFAND6 ZFHX3 ZIC1 ZNF212 ZNF512B ZNF609 ZNF710
